Paper: PMC12472411
Gene lists read by software from the paper's tables and supplementary files (Rummagene). Names were converted to human gene symbols, whatever the organism studied; row order is not kept.

Column: molecules-30-03697.nxml-Table_1-Number
Genes (6): C6orf47 MSH5 BAG6 GPANK1 CLIC1 PRB3
